Gene lists read by software from the paper's tables and supplementary files (Rummagene). Names were converted to human gene symbols, whatever the organism studied; row order is not kept.

Genes (5): KLK4, AMBN, GAPDH, MMP20, SMAD7
Column: 13287_2019_Article_1252.nxml--Gene
Caption: 60.0 °C for 30 s, and a melt curve cycle of 95.0 °C for **1**  Primer sequencesAMBNMMP20KLK4SMAD7GAPDH

Paper: PMC6528379
